Paper: PMC11836139
Source: Rummagene, which extracts columns of genes from supplementary tables. Genes are given as human symbols even where the study used another organism, and not in the table's order.

Column: 41420_2025_2341_MOESM1_ESM.docx-4-Ensembl; 41420_2025_2341_MOESM1_ESM.docx-4-Gene_Name
Genes (35): ABLIM1, BCHE, BNIP3L, CAPG, CCNG2, CFAP44, CNR1, COL7A1, CREB5, DYRK3, FLT1, FSTL5, GPT2, HMGN5, IKZF2, JAM2, KDM3A, LRRCC1, MLLT11, MTSS1, NRN1, P4HA1, PDK1, PNRC1, PROX1, RGS1, SAMD9, SPEF2, STK17A, TMEM263, VEGFA, WWC3, ZDBF2, ZNF292, ZNF654

Column: 41420_2025_2341_MOESM1_ESM.docx-5-Ensembl; 41420_2025_2341_MOESM1_ESM.docx-5-Gene_Name
Genes (22): ACP3, CCL22, CFAP263, EPSTI1, FERMT3, GCAT, GNAL, GSN, IL6R, KRT8, MDK, OGDH, OSBPL10, PLEKHA7, PPP4R4, QARS1, RBM3, SLC25A5, TTC7A, WDR4, ZBTB38, ZNF618

Column: 41420_2025_2341_MOESM1_ESM.docx-6-Ensembl
Genes (98): ADM, AK4, ANXA6, ASB2, ATXN1, BIN2, BNIP3, BNIP3L, C15orf62, CABLES1, CARD16, CASP1, CASP4, CBFA2T3, CD99, CFAP44, CHDH, CLTCL1, CNR1, CNTN5, CNTNAP1, CPEB4, CSTB, DAB2IP, EGR1, ELFN2, GLS, GOLGA8A, GPR137C, GPR146, GRIK1, HEMGN, HIVEP3, ID2, IL2RG, IL7R, KRCC1, LSP1, LTB, MYCT1, N4BP2L1, NECTIN1, NLRP11, NLRP7, NMI, NREP, NRN1, NSG1, P4HA1, PAM, PDE4B, PDZRN3, PDZRN4, PFKFB4, PHACTR1, PLOD1, PLPP3, PNMA8A, PNRC1, POFUT4, PPARGC1A, PPFIA4, PRNP, RAB11FIP1, RCN1, SAMD9L, SATB2, SCN3A, SELL, SGK1, SH3PXD2A, SH3TC1, SLAMF1, SLAMF7, SLC16A3, SNX20, SPOCK2, ST3GAL6, STK17A, TBCK, TDRD6, TENT5C, TEX9, TNFAIP3, TNFRSF10D, TP53INP1, TP63, TRAF3IP3, TRIB2, TRIM25, TRIM36, VEGFA, WBP4, WNT10A, ZNF165, ZNF189, ZNF518B, ZNF711

Column: 41420_2025_2341_MOESM1_ESM.docx-6-Gene_Name
Genes (99): ADM, AK4, ANXA6, ASB2, ATXN1, BIN2, BNIP3, BNIP3L, C15orf62, CABLES1, CARD16, CASP1, CASP4, CBFA2T3, CD99, CFAP44, CHDH, CLTCL1, CNR1, CNTN5, CNTNAP1, CPEB4, CSTB, DAB2IP, EGR1, ELFN2, GLS, GOLGA8A, GPR137C, GPR146, GRIK1, HEMGN, HIVEP3, ID2, IL2RG, IL7R, KRCC1, LSP1, LTB, MYCT1, N4BP2L1, NCOR2, NECTIN1, NLRP11, NLRP7, NMI, NREP, NRN1, NSG1, P4HA1, PAM, PDE4B, PDZRN3, PDZRN4, PFKFB4, PHACTR1, PLOD1, PLPP3, PNMA8A, PNRC1, POFUT4, PPARGC1A, PPFIA4, PRNP, RAB11FIP1, RCN1, SAMD9L, SATB2, SCN3A, SELL, SGK1, SH3PXD2A, SH3TC1, SLAMF1, SLAMF7, SLC16A3, SNX20, SPOCK2, ST3GAL6, STK17A, TBCK, TDRD6, TENT5C, TEX9, TNFAIP3, TNFRSF10D, TP53INP1, TP63, TRAF3IP3, TRIB2, TRIM25, TRIM36, VEGFA, WBP4, WNT10A, ZNF165, ZNF189, ZNF518B, ZNF711

Column: 41420_2025_2341_MOESM1_ESM.docx-7-Ensembl; 41420_2025_2341_MOESM1_ESM.docx-7-Gene_Name
Genes (27): ADAM23, ATP2B4, BACH2, BEST3, CFAP263, CFAP73, COBLL1, DTX4, FAHD2B, FPGS, GUCY1B1, KCNMB4, LTB4R, MACROD2, MPP1, ONECUT2, PLXNC1, RBM3, RUNX1T1, RUVBL2, SLC22A15, SLC25A6, SLC30A4, STOX2, THEM4, TMEM237, ZBED3

Column: 41420_2025_2341_MOESM1_ESM.docx-8-Gene_Name
Genes (20): AGPAT5, AMPD3, ARHGEF18, CAB39L, CAMK4, CISD1, CNPY3, DPYSL2, ENO2, ERGIC1, HMGN5, LCK, P4HA1, PALM2AKAP2, PGAM1, PTDSS1, RAP2A, SQLE, TUBB3, UBQLN2

Column: 41420_2025_2341_MOESM1_ESM.docx-9-Gene_Name
Genes (48): COG6, COX6C, COX7C, DAP3, DHX30, ERAL1, FASTKD2, GPX4, GTPBP10, IDH3B, IFI30, LRPPRC, MROH1, MRPL10, MRPL11, MRPL19, MRPL28, MRPL37, MRPL38, MRPL39, MRPL4, MRPL40, MRPL44, MRPL45, MRPL47, MRPL48, MRPL49, MRPL51, MRPL57, MRPS15, MRPS27, MRPS30, MRPS35, MRPS5, MRPS6, MRPS7, NDUFA10, NDUFA11, NDUFA12, NDUFA9, NDUFB1, NDUFB7, NDUFB9, NDUFS6, NDUFV2, NFATC1, PDCD2L, SLIRP

Column: 41420_2025_2341_MOESM1_ESM.docx-10-Gene_Name
Genes (58): ACSF3, AGPAT3, ALDH3A2, ALDOC, AMPD3, ANKZF1, ARL6IP5, CASP1, CASP4, CD70, CISD1, CISD2, CNPY3, CPOX, CPT1A, CSTB, CYP51A1, DHRS7, DPYD, EFHD2, EGLN1, ENO1, ERO1A, ERP29, FAM162A, FAM50A, FTL, GSTP1, HK1, IL16, ITGB1, ITPR3, KDM3A, KRIT1, LNPK, LSP1, MPI, MTFP1, NCEH1, P4HA1, PALD1, PGAM1, PKM, PLXNB2, PRPSAP2, RNASET2, SLC16A3, SLC2A1, SLC2A5, SQLE, ST14, THYN1, TJP2, TMSB4X, TPI1, TST, UQCRH, VKORC1

Column: 41420_2025_2341_MOESM1_ESM.docx-11-Gene_Name
Genes (17): ANXA2, COX6C, COX7C, DBN1, DLD, ERAL1, FLNA, FLNB, ITPA, MAGEA10, MAP1A, MAP1B, METAP2, PCCB, QNG1, STOM, TOE1
